Paper: PMC4804447
Gene lists read by software from the paper's tables and supplementary files (Rummagene). Names were converted to human gene symbols, whatever the organism studied; row order is not kept.

Column: CMJ-129-612.nxml--Abbreviation
Caption: affected [Figure 1]. The genetic test was performed with a panel of 27 genes [**Supplementary Material 1**]  Genes tested in the panel of next generation sequencingALS2ANGARATXN2ATXN3ATXN8OSC9ORF72CHMBP2BDAODCTN1FIG4FUSGRNMAPTNEFHOPTNPFN1POLGPRPHSETXSIGMAR1SOD1TAF15TARDBPUBQLN2VAPBVCP
Genes (24): SIGMAR1 SOD1 DCTN1 ALS2 PRPH ANG DAO FIG4 UBQLN2 AR NEFH ATXN2 POLG GRN TAF15 FUS ATXN3 VCP VAPB PFN1 OPTN MAPT SETX TARDBP
